Gene lists read by software from the paper's tables and supplementary files (Rummagene). Names were converted to human gene symbols, whatever the organism studied; row order is not kept.

Genes (9): NQO1, MAPK8, CAT, FTH1, HMOX1, TFRC, SLC7A11, GPX4, BCL2
Column: Table_1.DOCX-0-Gene1

Paper: PMC12713353
